Paper: PMC4905174
Source: Rummagene, which extracts columns of genes from supplementary tables. Genes are given as human symbols even where the study used another organism, and not in the table's order.

Column: kmco-01-01-10929900.nxml--Component
Caption: In summary, we have described a number of LIF-induced alterations in NPC. **Table 1**  Table 1. Molecular events associated with aberrant activation of leukemia inhibitory factor (LIF) signaling in nasopharyngeal carcinoma (NPC)p70S6K1mTORSTAT3ERK1/2GSK-3α/βATMH2AXNBS1CDC25Cp53Caspase 3Caspase 7SOCS3TGFB1JUNBKRT14TGM1TGM2SFNIL-6KRT10KITKRT4KRT36IVL
Genes (17): ATM, CDC25C, H2AX, IL6, IVL, JUNB, KIT, KRT10, KRT14, KRT36, KRT4, SFN, SOCS3, STAT3, TGFB1, TGM1, TGM2
